Paper: PMC4237498
Gene lists read by software from the paper's tables and supplementary files (Rummagene). Names were converted to human gene symbols, whatever the organism studied; row order is not kept.

Column: pone.0113698.pdf-0-Protein_Gene
Genes (6): TSHB, THRB, TG, TPO, TTR, THRA
